Source: Rummagene, which extracts columns of genes from supplementary tables. Genes are given as human symbols even where the study used another organism, and not in the table's order.

Genes (18): AATF, ABCA2, ABCC1, ABL1, AIFM1, AR, ATG5, BAK1, BRMS1, CAMK2B, CSNK2A1, ELANE, GLUD1, IKBKB, MYD88, NFE2L2, PGAM5, SLC7A11
Column: Table_1.xlsx-STable2-Unnamed_1

Genes (19): ABCB9, ABL1, ABL2, ACACA, AKT1, ATG5, BAX, GLUD2, KEAP1, MIF, MMP1, NFKB1, NLRP3, PRKACG, PTK2, RAC1, SLC3A2, TLR2, TP53
Column: Table_1.xlsx-STable2-Unnamed_2

Genes (19): ACAA2, ACER2, ACO1, ACP2, AIFM1, ALOX15, APAF1, ARF6, ATG7, ATP7B, CA9, CALR, CASP1, MARK4, MPO, NTRK2, PADI4, ROCK1, RPN1
Column: Table_1.xlsx-STable2-Unnamed_3

Genes (19): ACKR3, ACP5, ACSF2, ADRA1A, ARHGDIB, ATP7A, BCL2L11, BECN1, CAMP, CASP1, CASP3, CHUK, FTH1, GIT1, HSPA1A, NCKAP1, PCK2, PRKCA, SSTR5
Column: Table_1.xlsx-STable2-Unnamed_4

Genes (18): ACSL1, ACVR1, ADGRE2, ADRB2, AIRE, ATM, CASP4, CASP8, CDC42, GYS1, IKBKG, MTOR, PADI4, PRKCB, SLC31A1, SRC, TAAR5, TNFSF10
Column: Table_1.xlsx-STable2-Unnamed_5

Genes (17): ACSL3, ACVR1B, ADPRS, AGA, AKT1, BAD, CAPN1, CASP5, CD4, CDH1, CEACAM6, FDX1, MET, MTUS2, NDUFS1, PRKCZ, USP10
Column: Table_1.xlsx-STable2-Unnamed_6

Genes (19): ACSL4, ADORA1, AMBRA1, AP1B1, AURKA, BAK1, CASP1, CASP6, CAV1, CD8A, CTNNA1, LIAS, NDUFA11, NOX3, PFKFB3, PRKAG3, RELA, RNF146, SLC8A1
Column: Table_1.xlsx-STable2-Unnamed_7

Genes (16): ACSL5, ADPRS, AEN, AKT1, AP1G1, ATF6, BAX, CASP8, CD8B, CYBB, HACD2, KIF2C, LIPT1, MIA, NOX4, NUBPL
Column: Table_1.xlsx-STable2-Unnamed_8

Genes (16): ACSL6, AGT, AP1M1, ATG101, BAX, BCL2, CASP9, CXCR3, ITGB1, LIPT2, LRPPRC, MYH14, NOX1, NT5C, OGG1, RHOA
Column: Table_1.xlsx-STable2-Unnamed_9

Genes (14): AGTR2, AIFM2, AP1M2, ATG13, BCL2, BID, CEACAM5, CHMP2A, CTSG, DLD, EIF2AK3, INSRR, MTOR, OXSM
Column: Table_1.xlsx-STable2-Unnamed_10

Genes (14): AIFM1, AKR1C1, AP1S1, ATG14, BIK, CHMP2B, DLAT, EGFR, ENTPD1, EZR, FADD, PRTN3, RHOA, SSTR3
Column: Table_1.xlsx-STable2-Unnamed_11

Genes (14): AKR1C2, AKT1, AP1S2, ATG2A, BCL2, BIRC2, CHMP3, ELANE, FOXP3, GZMB, PDHA1, RIPK1, RNF146, TAAR9
Column: Table_1.xlsx-STable2-Unnamed_12

Genes (13): AKR1C3, ANXA6, AP1S3, ATG2B, BIRC3, CASP8, CHMP4A, HMGB1, HSPB8, MPO, MRTFA, PDHB, TNF
Column: Table_1.xlsx-STable2-Unnamed_13

Genes (14): ALOX12, AP3B1, APAF1, ATG5, CASP1, CHMP4B, GSDMD, HSP90AA1, MTF1, PLPP2, PTK2, RUBCN, SIK1, TNFRSF1A
Column: Table_1.xlsx-STable2-Unnamed_14

Genes (13): ALOX15, AP3B2, APPL1, ATG7, CASP10, CHMP4C, DIAPH1, G6PC2, GLS, IFNA1, PTRH2, TRADD, UVRAG
Column: Table_1.xlsx-STable2-Unnamed_15

Genes (12): ALOX5, AP3D1, AR, ATM, CASP2, CDKN2A, CHMP6, CXCL1, IFNB1, LPAR2, STAT3, TRAF2
Column: Table_1.xlsx-STable2-Unnamed_16

Genes (13): AP3M1, ARHGEF2, ATG5, ATP13A2, CASP3, CDK4, CHMP7, DBT, IFNG, MAP1LC3A, PLA2G7, PPIA, TLE1
Column: Table_1.xlsx-STable2-Unnamed_17

Genes (13): AP3M2, ARL6IP5, ATG7, ATP6V0A1, CAPN2, CASP4, CXCL8, CYCS, DAPK2, GCSH, IFNGR1, PIKFYVE, RGR
Column: Table_1.xlsx-STable2-Unnamed_18

Genes (13): ADGRG1, AP3S1, ARMC10, ATP5MC3, ATP6V0A2, CASP6, CDK6, CTNNB1, CTTN, DLST, ELANE, HSP90AA1, IL10
Column: Table_1.xlsx-STable2-Unnamed_19

Genes (12): AP3S2, ARRB2, ATP6V0B, BACH1, CASP7, GPX4, HMGB1, IL17A, IL1A, MCOLN1, UQCRC1, ZNF304
Column: Table_1.xlsx-STable2-Unnamed_20

Genes (12): AP4B1, ASAH2, ATP6V0C, CARS1, CASP8, FASLG, FOXO1, GSDMB, IL17RA, MAPK1, MMP9, TNK2
Column: Table_1.xlsx-STable2-Unnamed_21

Genes (12): AGER, AP4E1, ATF3, ATP6V0D1, BMF, CASP9, CBS, CTNNA1, FAS, GSDMC, IL1B, RNF181
Column: Table_1.xlsx-STable2-Unnamed_22

Genes (12): AP4M1, ATF4, ATP6V0D2, CASP8, CD44, CSF3, CXCL8, DFFA, GSDMD, IL1R1, ITGA5, MKNK2
Column: Table_1.xlsx-STable2-Unnamed_23

Genes (11): AP4S1, ATM, ATP6V0E1, CHAC1, DFFB, GSDME, IL6, MAPK8, TGFB1, TP53, UBE2U
Column: Table_1.xlsx-STable2-Unnamed_24

Genes (10): ARF1, ATP2A1, ATP6V0E2, CISD1, DIABLO, GZMB, JAK2, LY96, MCL1, MYLK
Column: Table_1.xlsx-STable2-Unnamed_25

Genes (10): ARL8B, ATP2A3, ATP6V1A, BCL2L1, CAMK2B, CTDSP2, EIF2S1, HMGB1, LGMN, MYD88
Column: Table_1.xlsx-STable2-Unnamed_26

Genes (10): ARSA, ATP5IF1, ATP6V1B1, CASP3, CRYAB, ENDOG, IL18, IL1B, LCK, NLRP3
Column: Table_1.xlsx-STable2-Unnamed_27

Genes (10): ARSB, ATP6V1B2, AVP, CDH1, CS, GPR15, GZMB, IFNG, IL1A, NT5E
Column: Table_1.xlsx-STable2-Unnamed_28

Genes (9): ARSG, ATP23, ATP6V1C1, BAD, CYBB, IL1B, LMNA, P2RX7, STAT3
Column: Table_1.xlsx-STable2-Unnamed_29

Genes (10): ASAH1, ATP6V1C2, BAG3, DPP4, IRF1, IRF9, LMNB1, LPAR1, PDIA3, PIK3CA
Column: Table_1.xlsx-STable2-Unnamed_30

Genes (10): ATP10B, ATP6V1D, BAG5, EMC2, IRF2, LMNB2, PAK1, PI4KB, PIK3CA, TNFSF10
Column: Table_1.xlsx-STable2-Unnamed_31

Genes (10): ATP13A2, ATP6V1E1, BAG6, DSTYK, FADS2, ITGAV, NLRC4, PARP1, PRF1, TNFRSF10A
Column: Table_1.xlsx-STable2-Unnamed_32

Genes (10): ATP6AP1, ATP6V1E2, BAK1, CFD, FANCD2, FN1, NLRP1, PRF1, TLR4, TNFRSF10B
Column: Table_1.xlsx-STable2-Unnamed_33

Genes (10): ATP6V0A1, ATP6V1G1, BAX, CFLAR, FDFT1, MAPK3, NLRP2, PPP3CA, PRKCA, TNF
Column: Table_1.xlsx-STable2-Unnamed_34

Genes (9): ATP6V0A2, ATP6V1G2, BBC3, CCR4, FTH1, NLRP3, PRKCB, PTGS2, XIAP
Column: Table_1.xlsx-STable2-Unnamed_35

Genes (9): ATP6V0A4, ATP6V1H, BAX, BCAP31, BID, FTL, NLRP6, PRAG1, STAT1
Column: Table_1.xlsx-STable2-Unnamed_36

Genes (9): AIFM1, ATP6V0B, AUP1, BCAR1, BCL10, CDKN3, FTMT, NLRP7, TLN1
Column: Table_1.xlsx-STable2-Unnamed_37

Genes (9): ATP6V0C, BAD, BCL2, G6PD, GPR153, NOD1, PTEN, TP53, TRPM7
Column: Table_1.xlsx-STable2-Unnamed_38

Genes (9): ATP6V0D1, BAG3, BCL2A1, DDIT3, ERBB2, GCLC, IFNAR1, PLCG1, XIAP
Column: Table_1.xlsx-STable2-Unnamed_39

Genes (8): ANGPTL4, ATP6V0D2, BCL2, BCL2L1, GCLM, IFNAR2, MAPK8, PJVK
Column: Table_1.xlsx-STable2-Unnamed_40

Genes (8): ATP6V1H, BCL2L10, BCL2L11, GLS2, IFNGR1, MAP2K2, PDK4, PRKACA
Column: Table_1.xlsx-STable2-Unnamed_41

Genes (8): BCL2L11, BECN1, BLK, CYCS, GOT1, IFNGR2, MAPK1, PYCARD
Column: Table_1.xlsx-STable2-Unnamed_42

Genes (8): BCL2L12, BLOC1S1, BMF, BRAF, GPX4, MAPK14, SCAF11, TLR3
Column: Table_1.xlsx-STable2-Unnamed_43

Genes (6): BCL2L14, BLOC1S2, BNIP3, GSS, IGF1R, YAP1
Column: Table_1.xlsx-STable2-Unnamed_44

Genes (7): ANKRD13C, BCL2L2, BNIP3L, BORCS5, HMGCR, PDCD6IP, TNF
Column: Table_1.xlsx-STable2-Unnamed_45

Genes (8): BCL3, BOK, BORCS6, CASP9, HMOX1, IFNB1, ITGA2, TP53
Column: Table_1.xlsx-STable2-Unnamed_46

Genes (8): ANXA5, BCLAF1, BTK, C9orf72, ERN1, HSBP1, TICAM1, TP63
Column: Table_1.xlsx-STable2-Unnamed_47

Genes (8): AIM2, ATF6, BDKRB2, BIRC5, CALCOCO2, FERRY3, HSPB1, VDAC1
Column: Table_1.xlsx-STable2-Unnamed_48

Genes (7): BDNF, CAMKK2, CBL, GSDMA, IREB2, MTOR, XBP1
Column: Table_1.xlsx-STable2-Unnamed_49

Genes (8): AKT1, BECN1, CAPN1, CD164, IL6, KEAP1, PPID, TIMP1
Column: Table_1.xlsx-STable2-Unnamed_50

Genes (8): BDNF, BID, CAPNS1, CD300A, CYLD, EIF2S1, LPCAT3, NOD2
Column: Table_1.xlsx-STable2-Unnamed_51

Genes (8): BIK, CASP1, CD63, CSPG4, HSPA5, MAP1LC3A, RIPK3, TIRAP
Column: Table_1.xlsx-STable2-Unnamed_52

Genes (7): BIRC6, BSG, CASP3, CASP4, CD68, MAP1LC3B, MLKL
Column: Table_1.xlsx-STable2-Unnamed_53

Genes (7): AKT2, BLOC1S2, CASP3, CD84, CDC37, MAP1LC3C, TRAF5
Column: Table_1.xlsx-STable2-Unnamed_54

Genes (7): BMF, CASP7, CDK5, CHGA, MT1G, STK11, TLR4
Column: Table_1.xlsx-STable2-Unnamed_55

Genes (7): BMP4, CDK5R1, CLN3, IGF1, ITPR3, NCOA4, RBCK1
Column: Table_1.xlsx-STable2-Unnamed_56

Genes (7): BMP5, CHMP4A, CLN5, HMGB1, IGF1R, NFE2L2, RYR1
Column: Table_1.xlsx-STable2-Unnamed_57

Genes (7): BMPR1B, CHMP4B, CLNK, ITGA6, JAK1, NFS1, RYR2
Column: Table_1.xlsx-STable2-Unnamed_58

Genes (7): BNIP3, CISD2, CLTA, ILK, JAK3, MCU, NOX1
Column: Table_1.xlsx-STable2-Unnamed_59

Genes (7): BNIP3L, CFLAR, CLEC16A, CLTB, NQO1, TNFRSF19, TYK2
Column: Table_1.xlsx-STable2-Unnamed_60

Genes (6): BOK, CLN3, CLTC, PDCD5, RHOA, STAT1
Column: Table_1.xlsx-STable2-Unnamed_61

Genes (7): BRCA1, CLTCL1, CLU, CSF1, HIF1A, OTUB1, STAT2
Column: Table_1.xlsx-STable2-Unnamed_62

Genes (7): BRCA2, CLU, CPTP, DAP3, PCBP1, STAT4, TP53
Column: Table_1.xlsx-STable2-Unnamed_63

Genes (7): BRSK2, CPLX2, CSNK2A2, MYBBP1A, NFKB1, PCBP2, STAT5A
Column: Table_1.xlsx-STable2-Unnamed_64

Genes (6): BTK, CTNS, CTSA, PEBP1, STAT5B, TLE5
Column: Table_1.xlsx-STable2-Unnamed_65

Genes (7): CAAP1, CTSA, CTTN, ITGA3, PGD, PHB1, STAT6
Column: Table_1.xlsx-STable2-Unnamed_66

Genes (5): CASP1, CTSB, DAP, PHKG2, PTK2B
Column: Table_1.xlsx-STable2-Unnamed_67

Genes (6): CASP10, CCND1, CTSC, DAPK1, PRNP, TNFAIP3
Column: Table_1.xlsx-STable2-Unnamed_68

Genes (6): CASP12, CTSD, CTTN, DAPK2, PROM2, RNF31
Column: Table_1.xlsx-STable2-Unnamed_69

Genes (6): CALR, CASP2, CHMP2A, CTSE, DAPK3, PTGS2
Column: Table_1.xlsx-STable2-Unnamed_70

Genes (6): ATF4, CASP3, CHMP2B, CTSF, DAPL1, RPL8
Column: Table_1.xlsx-STable2-Unnamed_71

Genes (5): CASP4, CDCP1, CTSG, DCN, SAT1
Column: Table_1.xlsx-STable2-Unnamed_72

Genes (6): CASP5, CHMP4A, CTSH, DDIT3, PLAUR, SAT2
Column: Table_1.xlsx-STable2-Unnamed_73

Genes (6): CASP8, CHMP4B, CTSK, DDRGK1, SKP2, SLC11A2
Column: Table_1.xlsx-STable2-Unnamed_74

Genes (6): CASP8AP2, CHEK2, CHMP6, CTSL, DEPDC5, SLC1A5
Column: Table_1.xlsx-STable2-Unnamed_75

Genes (6): CASP9, CTSO, DEPP1, HGF, SLC39A14, VPS4A
Column: Table_1.xlsx-STable2-Unnamed_76

Genes (6): CAV1, CHMP1A, CTSS, DHRSX, E2F1, SLC39A8
Column: Table_1.xlsx-STable2-Unnamed_77

Genes (6): CCAR2, CHMP5, CTSV, DNM1L, EGF, SLC3A2
Column: Table_1.xlsx-STable2-Unnamed_78

Genes (6): CCK, CTSW, DRAM1, PIK3CG, SLC40A1, SMPD1
Column: Table_1.xlsx-STable2-Unnamed_79

Genes (6): CD14, CTSZ, DRAM2, ITGB4, PYCARD, SLC7A11
Column: Table_1.xlsx-STable2-Unnamed_80

Genes (6): CD24, DAPK1, DEF8, EEF1A1, NLRP3, SQLE
Column: Table_1.xlsx-STable2-Unnamed_81

Genes (6): CD27, DNASE2, EEF1A2, MAPK8, STEAP3, ZBP1
Column: Table_1.xlsx-STable2-Unnamed_82

Genes (6): CD28, DNASE2B, EIF2AK4, IL33, PIK3R1, TF
Column: Table_1.xlsx-STable2-Unnamed_83

Genes (6): CD38, EIF4G1, ENTPD4, FTL, PIK3R3, TFRC
Column: Table_1.xlsx-STable2-Unnamed_84

Genes (6): CD3E, EIF4G2, MAP2K1, SQSTM1, TP53, TSLIG3A
Column: Table_1.xlsx-STable2-Unnamed_85

Genes (5): CD44, CXCL12, ELAPOR1, FER, VDAC2
Column: Table_1.xlsx-STable2-Unnamed_86

Genes (5): CD5, EP300, FES, LGALS3, VDAC3
Column: Table_1.xlsx-STable2-Unnamed_87

Genes (5): CD70, CHMP7, EPM2A, FGR, ZEB1
Column: Table_1.xlsx-STable2-Unnamed_88

Genes (5): BAK1, CD74, ERCC4, FLCN, PGAM5
Column: Table_1.xlsx-STable2-Unnamed_89

Genes (5): ABHD4, BIRC2, CDIP1, ERN1, FOXF1
Column: Table_1.xlsx-STable2-Unnamed_90

Genes (5): BIRC3, CD44, CDKN1A, EXOC1, FTH1
Column: Table_1.xlsx-STable2-Unnamed_91

Genes (5): CDKN2D, EIF2AK2, EXOC4, FTL, ITGA4
Column: Table_1.xlsx-STable2-Unnamed_92

Genes (5): CEBPB, EXOC7, FADD, FUCA1, PLA2G4A
Column: Table_1.xlsx-STable2-Unnamed_93

Genes (5): CFLAR, DNM1L, EXOC8, GAA, PHLDA2
Column: Table_1.xlsx-STable2-Unnamed_94

Genes (5): CHAC1, FBXL2, GAB2, SPATA2, TGFB1
Column: Table_1.xlsx-STable2-Unnamed_95

Genes (5): CHCHD10, FAF1, FBXO7, GALC, HMCN1
Column: Table_1.xlsx-STable2-Unnamed_96

Genes (5): CHEK2, FBXW7, GALNS, MMP2, SHARPIN
Column: Table_1.xlsx-STable2-Unnamed_97

Genes (5): CEBPB, CIB1, CYBB, FEZ1, GATA2
Column: Table_1.xlsx-STable2-Unnamed_98

Genes (5): CEMIP, CIDEB, FEZ2, GBA1, USP21
Column: Table_1.xlsx-STable2-Unnamed_99

Genes (5): CDKN3, CLU, FLCN, GCC2, PARP1
Column: Table_1.xlsx-STable2-Unnamed_100

Genes (5): CBL, CHMP4C, COA8, FOXK1, GGA1
Column: Table_1.xlsx-STable2-Unnamed_101

Genes (44): ACO1, ALOX5, BTK, CASP1, CD36, CD74, CEACAM6, CYP1B1, FEZ2, FGFR1, HK2, HTRA1, ICAM1, IGF2R, INHBA, ITGAM, ITPR3, LAT2, LGMN, MET, MMP9, MUC1, NDUFA13, P2RX7, PAK1, PAWR, PEBP1, PHLDA2, PPARG, S100A13, SAT1, SERPINA1, SFN, SFPQ, SIVA1, SLC40A1, SNCA, SUMF1, TIMP1, TLR2, TMEM59, TNFRSF12A, TPP1, XIAP
Column: Table_1.xlsx-STable5-Supplementary_Table_5_44_IPF-related_genes

Genes (17): ACO1, ACSL1, ALOX5, FGFR1, HIF1A, HTRA1, IL1R1, LGMN, MET, NDUFA13, SIVA1, SLC39A8, SUMF1, TIMP1, TLR2, TMEM59, TP53INP1
Column: Table_1.xlsx-STable7-Unnamed_1

Paper: PMC12216088
